Paper: PMC13772156
Gene lists read by software from the paper's tables and supplementary files (Rummagene). Names were converted to human gene symbols, whatever the organism studied; row order is not kept.

Column: aging-v9-e99657-s001.xlsx-Guidelines_Change_Log-Changes_to_the_Inclusive_Design_Guidelines_Across_the_eDelphi_Rounds
Genes (8): BAG6, C6orf47, CLIC1, GPANK1, MSH5, PPT2, PRB3, WHR1
